Paper: PMC7398333
Source: Rummagene, which extracts columns of genes from supplementary tables. Genes are given as human symbols even where the study used another organism, and not in the table's order.

Column: 12885_2020_7229_MOESM1_ESM.xlsx-Table_S2-gene
Caption: Figure **1**  Additional file 1:Table S1. The detailed clinical information of CPTAC-HCC patients. Table S2. The 422 differentially expressed proteins identified using the CPTAC database. Table S3. A total of 542 interactions and 236 nodes screened to establish the PPI network. Table S4. The top five most contiguous nodes: CDK1, AOX1, CYP2E1, CYP3A4, and TOP2A. Table S5. Cox regression analysis of the identified 105 survival-related proteins. Table S6. Univariate Cox regression analysis of survival-related proteins. Table S7. Multivariate Cox regression analysis of survival-related proteins and 41 proteins identified as independent prognostic factors for OS. Table S8. ROC curves investigating the use of the protein patterns as early predictors of HCC incidence and the 8 proteins with AUC value above 0.7. Table S9. The relationship between the 8 proteins and clinical factors. Table S10. Univariate Cox regression analysis exploring the expression of survival-related proteins in the TCPA database
Genes (422): AADAT, AASS, ABAT, ABCA8, ABCB11, ACAA2, ACACB, ACADL, ACADS, ACMSD, ACOT12, ACOX2, ACSL1, ACSL4, ACSM3, ACSM5, ADCY5, ADH1A, ADH1B, ADH1C, ADH4, ADH6, ADH7, ADHFE1, ADRA1A, ADSS1, AGL, AGXT2, AKAP12, AKAP19, AKR1B10, AKR1C4, AKR1D1, AKR7A3, ALDH1L1, ALDH2, ALDH6A1, ALDH8A1, ALDOB, AMDHD1, ANGPTL6, AOC3, AOX1, APCS, APH1A, AQP9, ARG1, ARID3A, ASL, ASNS, ASPA, ASPDH, ASPG, ASS1, ATAD2, ATP11C, BASP1, BBOX1, BCL11B, BCO2, BDH1, BDH2, BHMT, BHMT2, BMPER, BOLA2, CA14, CA2, CA5A, CALB2, CAMK2B, CAP2, CAVIN2, CBFA2T3, CBR4, CBS, CCL20, CCT6B, CD34, CDH13, CDK1, CDNF, CDO1, CENPE, CEP131, CFAP184, CGREF1, CHEK2, CHST4, CIDEB, CKM, CLC, CLEC1B, CLEC4G, CLEC4M, CLGN, CLN3, CLRN3, CMBL, CNTFR, COA7, COCH, COL15A1, COL28A1, COL6A6, COLEC10, COXFA4L2, CPD, CPS1, CTH, CTHRC1, CTSF, CXCL12, CYB5A, CYP1A1, CYP1A2, CYP2A6, CYP2B6, CYP2C19, CYP2C8, CYP2C9, CYP2E1, CYP39A1, CYP3A4, CYP4A11, CYP4A22, CYP4F12, CYP4F2, CYP4V2, CYP8B1, DAO, DBH, DCN, DCXR, DDX39A, DES, DMGDH, DNAJC12, DNASE1L3, DPYS, ECHDC2, EEF1A2, EHD3, EIF5A2, ENO3, EPHX2, EPM2A, EPS8L3, ETFDH, ETNPPL, EXOC3L4, FABP1, FABP5, FADS2, FAHD2A, FBP1, FBP2, FCGR2B, FCN2, FCN3, FEN1, FGGY, FMO3, FN1, FST, FTCD, GAP43, GBA1, GBA3, GCDH, GCH1, GCK, GDA, GGT5, GLDC, GLOD5, GLS2, GLUD1, GLYAT, GLYATL1, GNAO1, GNMT, GPATCH4, GPC3, GPD1, GPM6A, GPT, GRHPR, GSTA2, GSTM5, GSTZ1, GYG2, GYS2, H1-5, H3C1, HAAO, HADH, HAO1, HAO2, HELLS, HEPACAM, HKDC1, HMGA2, HOGA1, HPD, HPGD, HSD11B1, HSD17B13, HSD17B2, HSD17B6, HSD17B8, IDNK, IGF2BP1, IGF2BP2, IGF2BP3, IL32, IL33, ITGA9, IYD, JMJD6, JTB, KBTBD11, KIF23, KIF4A, KMO, KRT19, LAMA4, LAMB1, LDHD, LIFR, LILRB5, LIN28B, LOXL2, LYVE1, MAGEC2, MAGED2, MARCO, MB, MBL2, MCM2, MCM3, MCM4, MCM5, MCM6, MCM7, MDK, MKI67, MME, MMUT, MRC1, MSH6, MSI1, MSRA, MSTO1, MT1E, MT1F, MT1G, MT1X, MT2A, MT3, MTHFD1, MTHFD1L, MTTP, MUC13, NAAA, NAGS, NAT2, NCAM1, NDRG2, NPR3, NPY, NUSAP1, OGDHL, OGN, OIT3, OLFML1, OLFML3, OTC, P4HA2, PAGE2, PAH, PALM3, PARP1, PBK, PBLD, PCK1, PCK2, PCNA, PDE2A, PDGFRA, PDK4, PDLIM2, PEG10, PEX11G, PFKFB1, PGM1, PGM5, PHGDH, PHKB, PHKG2, PHYHD1, PHYKPL, PIAS2, PIGR, PLCXD3, PLVAP, PNPLA7, PODXL, PON3, PPBP, PPM1K, PPP1R3B, PRKAR2B, PRKN, PRPH, PTGIR, PTGR1, PVALB, PYCR1, PYCR2, PYGL, RAB3B, RACGAP1, RBP1, RDH16, RDH5, REEP6, RFC4, RGN, RIDA, RMDN2, ROBO1, RRM2, RRS1, RTP3, S100A1, SARDH, SAT2, SCAMP3, SCD, SDC2, SDS, SEC14L2, SEC14L4, SFN, SGCD, SHMT1, SLC17A3, SLC19A3, SLC22A1, SLC26A6, SLC27A5, SLC2A2, SLC2A5, SLC35D1, SLC38A4, SLC39A1, SLC46A3, SLC6A12, SLCO1B1, SLCO1B3, SLCO2B1, SMC2, SMC4, SMIM24, SMN1, SPARC, SPINK1, SPON1, SPTBN2, SQSTM1, SRD5A1, SRD5A2, SRPX, SRR, STAB2, STARD5, STEAP3, STEAP4, STMN1, STXBP6, SULT1A1, SULT1A2, SULT1B1, SULT1C2, SULT1E1, SULT2A1, SUOX, SYNGAP1, TAT, TDO2, TFRC, THAP4, THBS2, THNSL2, TKFC, TM6SF2, TMEM82, TNXB, TOP2A, TPPP2, TRIP13, TSPAN7, TTC36, TUBE1, UBD, UBE2C, UGP2, UGT1A4, UGT2B10, UGT2B15, UGT2B4, UGT2B7, UHRF1, UPB1, UROC1, VCAN, VCX, VIPR1, VSIG4, XDH, ZWILCH

Column: 12885_2020_7229_MOESM1_ESM.xlsx-Table_S3-node1
Genes (170): AADAT, AASS, ABAT, ACAA2, ACACB, ACADS, ACMSD, ACOT12, ACOX2, ACSL1, ACSL4, ACSM3, ACSM5, ADCY5, ADH1B, ADH1C, ADH4, ADH6, ADH7, ADSS1, AGL, AKR1B10, AKR1C4, AKR1D1, ALDH1L1, ALDH2, ALDH6A1, AOC3, AOX1, ARG1, ASL, ASPA, ASPG, ASS1, BBOX1, BDH1, BHMT, CALB2, CBS, CCL20, CCT6B, CDK1, CENPE, CEP131, CHEK2, CNTFR, COL15A1, COL28A1, COLEC10, CPS1, CTH, CXCL12, CYB5A, CYP1A1, CYP1A2, CYP2A6, CYP2B6, CYP2C19, CYP2C8, CYP2C9, CYP2E1, CYP3A4, CYP4A11, CYP4A22, CYP8B1, DBH, ENO3, EPHX2, EPM2A, FABP1, FBP1, FBP2, FCN2, FEN1, FMO3, FN1, FTCD, GLDC, GLS2, GNMT, GPC3, GPT, GYG2, GYS2, H3C1, HADH, HAO1, HAO2, HELLS, HMGA2, HOGA1, HSD11B1, HSD17B6, HSD17B8, IGF2BP1, KIF23, KIF4A, KMO, LAMA4, LDHD, MAGED2, MBL2, MCM2, MCM3, MCM4, MCM6, MCM7, MKI67, MTHFD1L, MUC13, NAGS, NCAM1, NPY, NUSAP1, OGDHL, P4HA2, PAH, PARP1, PBK, PCNA, PGM1, PHKB, PHKG2, PPBP, PPP1R3B, PRKN, PYCR1, RACGAP1, RDH16, RFC4, RGN, ROBO1, RRM2, SARDH, SCD, SDC2, SFN, SHMT1, SLC2A2, SMC2, SMC4, SPARC, SPON1, SPTBN2, SQSTM1, SRD5A1, SRD5A2, SRR, STAB2, STMN1, SULT1A1, SULT1A2, SULT1E1, SUOX, TAT, TDO2, TFRC, TKFC, TNXB, TOP2A, UBE2C, UGP2, UGT1A4, UHRF1, UPB1, UROC1, VCAN, VIPR1, XDH, ZWILCH

Column: 12885_2020_7229_MOESM1_ESM.xlsx-Table_S3-node2
Genes (167): ABAT, ACAA2, ACACB, ACADL, ACADS, ACMSD, ACOT12, ACOX2, ADH1A, ADH1B, ADH1C, ADH4, ADH6, ADH7, ADSS1, AGL, AGXT2, AKR1B10, AKR1C4, AKR1D1, ALDH1L1, ALDH2, ALDH6A1, ALDOB, AMDHD1, AOC3, AOX1, ASL, ASNS, ASPA, ASS1, BDH2, BHMT, BHMT2, CAMK2B, CAP2, CBR4, CCL20, CDK1, CDO1, CENPE, CHST4, COL15A1, COL28A1, COL6A6, COLEC10, CPD, CTH, CXCL12, CYB5A, CYP1A1, CYP1A2, CYP2A6, CYP2B6, CYP2C19, CYP2C8, CYP2C9, CYP3A4, CYP4A11, CYP4F2, DAO, DCN, DCXR, DMGDH, DPYS, EPHX2, EPM2A, FABP1, FABP5, FADS2, FBP2, FCN2, FCN3, FEN1, FN1, FTCD, GBA1, GCDH, GCK, GDA, GLS2, GLUD1, GNAO1, GNMT, GRHPR, GYS2, H1-5, HAAO, HAO1, HKDC1, HOGA1, HPD, HSD11B1, HSD17B2, HSD17B6, HSD17B8, IDNK, IGF2BP3, ITGA9, KIF23, KIF4A, KMO, LAMB1, LIFR, LYVE1, MCM2, MCM4, MCM5, MCM6, MCM7, MKI67, MSH6, MSI1, MT2A, MTHFD1, NAGS, NAT2, NPY, OGDHL, OTC, PARP1, PBK, PCK1, PCK2, PCNA, PHKB, PHYKPL, PPBP, PRKAR2B, PRKN, PTGIR, PVALB, PYCR1, PYCR2, PYGL, RACGAP1, RBP1, RDH5, RFC4, RRM2, SARDH, SAT2, SDC2, SDS, SFN, SHMT1, SMC2, SMC4, SPARC, SPTBN2, SRD5A1, SULT1A1, SULT1E1, SULT2A1, TAT, THBS2, TOP2A, TRIP13, UBE2C, UGP2, UGT2B10, UGT2B7, UHRF1, UPB1, VCAN, VIPR1, ZWILCH

Column: 12885_2020_7229_MOESM1_ESM.xlsx-Table_S4-CDK1
Genes (235): AADAT, AASS, ABAT, ACAA2, ACACB, ACADL, ACADS, ACMSD, ACOT12, ACOX2, ACSL1, ACSL4, ACSM3, ACSM5, ADCY5, ADH1A, ADH1B, ADH1C, ADH4, ADH6, ADH7, ADSS1, AGL, AGXT2, AKR1B10, AKR1C4, AKR1D1, ALDH1L1, ALDH2, ALDH6A1, ALDOB, AMDHD1, AOC3, AOX1, ARG1, ASL, ASNS, ASPA, ASPG, ASS1, BBOX1, BDH1, BDH2, BHMT, BHMT2, CALB2, CAMK2B, CAP2, CBR4, CBS, CCL20, CCT6B, CDO1, CENPE, CEP131, CHEK2, CHST4, CNTFR, COL15A1, COL28A1, COL6A6, COLEC10, CPD, CPS1, CTH, CXCL12, CYB5A, CYP1A1, CYP1A2, CYP2A6, CYP2B6, CYP2C19, CYP2C8, CYP2C9, CYP2E1, CYP3A4, CYP4A11, CYP4A22, CYP4F2, CYP8B1, DAO, DBH, DCN, DCXR, DMGDH, DPYS, ENO3, EPHX2, EPM2A, FABP1, FABP5, FADS2, FBP1, FBP2, FCN2, FCN3, FEN1, FMO3, FN1, FTCD, GBA1, GCDH, GCK, GDA, GLDC, GLS2, GLUD1, GNAO1, GNMT, GPC3, GPT, GRHPR, GYG2, GYS2, H1-5, H3C1, HAAO, HADH, HAO1, HAO2, HELLS, HKDC1, HMGA2, HOGA1, HPD, HSD11B1, HSD17B2, HSD17B6, HSD17B8, IDNK, IGF2BP1, IGF2BP3, ITGA9, KIF23, KIF4A, KMO, LAMA4, LAMB1, LDHD, LIFR, LYVE1, MAGED2, MBL2, MCM2, MCM3, MCM4, MCM5, MCM6, MCM7, MKI67, MSH6, MSI1, MT2A, MTHFD1, MTHFD1L, MUC13, NAGS, NAT2, NCAM1, NPY, NUSAP1, OGDHL, OTC, P4HA2, PAH, PARP1, PBK, PCK1, PCK2, PCNA, PGM1, PHKB, PHKG2, PHYKPL, PPBP, PPP1R3B, PRKAR2B, PRKN, PTGIR, PVALB, PYCR1, PYCR2, PYGL, RACGAP1, RBP1, RDH16, RDH5, RFC4, RGN, ROBO1, RRM2, SARDH, SAT2, SCD, SDC2, SDS, SFN, SHMT1, SLC2A2, SMC2, SMC4, SPARC, SPON1, SPTBN2, SQSTM1, SRD5A1, SRD5A2, SRR, STAB2, STMN1, SULT1A1, SULT1A2, SULT1E1, SULT2A1, SUOX, TAT, TDO2, TFRC, THBS2, TKFC, TNXB, TOP2A, TRIP13, UBE2C, UGP2, UGT1A4, UGT2B10, UGT2B7, UHRF1, UPB1, UROC1, VCAN, VIPR1, XDH, ZWILCH

Column: 12885_2020_7229_MOESM1_ESM.xlsx-Table_S5-gene
Genes (105): ACAA2, ACOT12, ACOX2, ACSM3, ACSM5, ADH1A, ADH1C, ADRA1A, AKR1C4, AKR1D1, ALDH1L1, ALDOB, AMDHD1, ARG1, ARID3A, ASL, ASNS, BCL11B, BCO2, BDH1, BHMT2, BOLA2, CA5A, CBS, CCL20, CDH13, CDK1, CTH, CTSF, CYB5A, CYP2A6, CYP2B6, CYP8B1, DAO, DPYS, ECHDC2, EPHX2, ETFDH, ETNPPL, EXOC3L4, FABP1, FADS2, FAHD2A, FBP1, FBP2, FEN1, FMO3, FTCD, GLYATL1, GPD1, GRHPR, GSTZ1, H3C1, HELLS, HSD17B6, HSD17B8, IYD, KIF4A, KMO, KRT19, MCM2, MCM3, MCM4, MCM5, MCM6, MCM7, MKI67, MMUT, MSH6, MT1E, MT2A, MT3, NDRG2, P4HA2, PBK, PCK2, PCNA, PDE2A, PDLIM2, PGM1, PGM5, PIAS2, PLVAP, PRPH, PYCR2, RFC4, RIDA, SCAMP3, SLC2A2, SLC39A1, SLC6A12, SLCO1B1, SLCO2B1, SMC2, SMC4, SPON1, TOP2A, TRIP13, UBE2C, UGT2B15, UGT2B4, UGT2B7, UHRF1, VIPR1, ZWILCH

Column: 12885_2020_7229_MOESM1_ESM.xlsx-Table_S6-id
Genes (92): ACAA2, ACOT12, ACOX2, ACSM3, ACSM5, ADH1A, ADH1C, ADRA1A, AKR1C4, AKR1D1, ALDH1L1, ALDOB, AMDHD1, ARG1, ASL, BDH1, BHMT2, BOLA2, CA5A, CBS, CCL20, CDH13, CDK1, CTH, CTSF, CYB5A, CYP2A6, CYP2B6, CYP8B1, DAO, DPYS, ECHDC2, EPHX2, ETFDH, ETNPPL, FABP1, FAHD2A, FBP1, FBP2, FEN1, FMO3, FTCD, GLYATL1, GPD1, GRHPR, GSTZ1, H3C1, HELLS, HSD17B6, HSD17B8, IYD, KIF4A, KMO, KRT19, MCM2, MCM3, MCM4, MCM5, MCM6, MCM7, MKI67, MMUT, MSH6, MT1E, NDRG2, P4HA2, PBK, PCK2, PCNA, PGM1, PGM5, PIAS2, PLVAP, PYCR2, RFC4, RIDA, SCAMP3, SLC2A2, SLC39A1, SLC6A12, SLCO1B1, SLCO2B1, SMC2, SMC4, TOP2A, TRIP13, UBE2C, UGT2B15, UGT2B4, UGT2B7, UHRF1, ZWILCH

Column: 12885_2020_7229_MOESM1_ESM.xlsx-Table_S7-id
Genes (41): ACAA2, ACOT12, ADH1A, AKR1D1, ARG1, ASL, BDH1, BHMT2, CBS, CDK1, CTH, CYP8B1, DAO, DPYS, ECHDC2, ETFDH, FABP1, FAHD2A, FBP2, FTCD, GLYATL1, GSTZ1, HSD17B6, HSD17B8, MCM3, MCM4, MCM7, PBK, PCK2, PCNA, PGM1, PYCR2, SLC2A2, SLC39A1, SMC2, SMC4, TOP2A, UBE2C, UGT2B4, UGT2B7, UHRF1

Column: 12885_2020_7229_MOESM1_ESM.xlsx-Table_S8-gene; 12885_2020_7229_MOESM1_ESM.xlsx-Table_S9-id
Genes (8): MCM3, MCM7, PCNA, SLC39A1, SMC2, TOP2A, UBE2C, UHRF1
